Paper: PMC12224866
Gene lists read by software from the paper's tables and supplementary files (Rummagene). Names were converted to human gene symbols, whatever the organism studied; row order is not kept.

Column: 12967_2025_6571_MOESM3_ESM.xlsx-Sheet1-Supplementary_Table_2_Sequences_of_the_primers_used_for_qRT-PCR
Genes (6): MMP2 GAPDH MMP14 MMP9 CDH5 ALG3
